Source: Rummagene, which extracts columns of genes from supplementary tables. Genes are given as human symbols even where the study used another organism, and not in the table's order.

Genes (12): TMBIM4, IRAK3, HOPX, ZNF19, SLC25A26, MEPE, LEMD3, RRAGA, FRY, INSL6, TBXAS1, HELB
Column: 13059_2021_2489_MOESM19_ESM.txt--GENENAME
Caption: and 31 peaks with an overlap in liver, muscle, and hypothalamus, respectively (Additional file **19**)  Additional file 19. Indicine-specific peaks in liver, muscle, and hypothalamus which overlap selective sweeps in indicine cattle

Genes (7): TAGLN2, FN1, HNF4G, ASS1, ETV3, HNF4A, LCK
Column: 13059_2021_2489_MOESM11_ESM.txt--ZDHHC19
Caption: 52 expressed targets, 20 (38%) presented significant co-expression with HNF4 (Fig. 4, Additional file **11**)  Additional file 11. Significant partial correlation between HNF4 and its possible targets in liver using RNAseq data

Genes (16): CHKA, PLA2G12B, TRIM25, SLC22A7, FURIN, SLC16A12, OAF, TMEM220, F2, ESRP2, GLYCTK, HNF4A, NR5A2, HNF4G, IGFBP4, HNF1A
Column: 13059_2021_2489_MOESM11_ESM.txt--HNF4G

Genes (249): KIF5C, CAPZB, TLR4, SOX10, OLIG2, MATN2, RPLP0, TKT, ATP9B, BNC2, MCTP1, SOX2, MEGF10, SNAPC5, RIC3, MFGE8, LRP11, SALL1, PLXNA4, ID3, PPP1R9A, EPHA4, CADM2, NCK2, MRAS, SRGAP2, LRIG1, FRAS1, MACF1, SEMA6D, SOX9, ACLY, HOMER1, CACNA1E, SLC25A25, ERMN, SH2D3C, LRPPRC, PENK, EIF4G3, CADM4, DDX59, CLK3, HEY1, NTN4, ZMYND8, SMYD3, GNAQ, SULF2, INSIG2, ADORA1, LMO3, FABP5, PRDM2, SLC25A13, CDK5RAP2, HIVEP2, NKX2-8, ARHGAP26, KCNQ5, POLR2F, OLIG1, HECW2, ZFP36L1, MARCKSL1, UNC80, SLC27A1, PTPN6, AJAP1, HIP1R, CDH19, MAGEF1, GRIK2, GPR37, PRR5L, AGPAT4, OSBPL8, PPP4R2, CDC42EP1, CLASP1, DAO, LARP6, BCL6, SFXN5, FLRT3, CCNY, FZD1, IRX1, SRRM4, NPTN, PRRX1, NRCAM, GTF3C4, APP, RASSF10, B3GALT1, AKT3, SNX22, PADI2, SLC6A9, FAIM, CERCAM, GPR37L1, TUB, NDFIP2, PREX1, MPZL1, EYA4, PPP3CA, GALE, LMX1B, KHDRBS3, CEP68, SNTA1, LASP1, RBMS1, JARID2, ENHO, ETV5, DLG1, FBXW8, SPRED2, PICK1, PHLDA1, PMP2, RUNX2, MAP3K1, B3GNT7, ATP11B, ABHD12B, FAR1, HEG1, NDRG1, CTDSP2, ALCAM, SCARF2, SGIP1, ZBTB38, LRRC8D, MATCAP2, FAM174B, TMEFF2, SORL1, RND3, FRY, NLGN1, KIF13A, CAPN2, GJC2, FAF1, ELMO1, SDC3, SHC3, ATP10B, DNAJC13, WSCD1, ABTB2, COL11A1, PTPRK, FGFRL1, CUEDC1, TTYH1, EFHD2, SOX1, CSRNP3, SH3GL2, DPYD, RASSF8, MAP6D1, FA2H, KIFC3, BCAN, EPC2, LRRC28, KCNJ10, CACNA2D1, MAG, GRIK4, PRIMA1, OTUD7B, DNAJB2, RAPGEF4, PAG1, C1D, CHAD, C1QTNF1, FAM120B, HSF2, MAL, MAPKAPK2, SPTBN1, POMT2, SACS, CLIP4, LHFPL2, SOX8, HR, FAM43A, ZEB2, RGMA, DPP6, KPNA3, NUDT2, EEA1, BCAT1, LPAR3, TNC, ESRRG, ZNF385B, PID1, HIPK2, LYL1, KCNA5, OLFML3, VIM, FMNL1, PCDH20, TUBA1A, ATP1A1, SLC5A3, ATF7IP, TSHZ1, ACSBG1, SMOX, ARHGAP23, ELFN2, MBNL2, RASL12, LRRTM4, CITED4, HES1, TMEM167B, KCNH7, PMP22, CNP, TGOLN2, CAND1, EDN3, RAPGEF2, PI4KB, HMG20A, MKNK1, EFNB2, IL1RAP, FAM78B, TF, PITPNB, ATL2, LPAR1
Column: 13059_2021_2489_MOESM17_ESM.txt--SOX10
Caption: in the co-expression analysis, 360 (22%) presented significant results (Additional file 16, Additional file **17**)  Additional file 17. Significant partial correlation between SOX8/9/10 and its possible targets in hypothalamus using RNAseq data

Genes (148): IL7R, GJC2, ZNF608, SIPA1L2, PRR5L, CPEB3, GTF3C4, UXS1, DRP2, SEMA6A, SETBP1, HSF2, FRMD8, NKX6-2, IGF1R, MAL, FSCN1, PTEN, SH2B2, MRTFB, AQP4, CHL1, PPA1, ID4, SOX13, CITED1, AFAP1L2, FAM174B, GJB1, GTF2IRD1, TCEANC, LYL1, OPCML, ERRFI1, MAMLD1, FADS2, PLAT, ATP9B, PLEKHG3, SEC14L5, NMRAL1, ZNF516, NFIX, SEMA4D, DDX59, DIXDC1, ABTB2, NKD1, POU3F3, CACNA1E, SLITRK2, HTRA4, LRP5, CDO1, RAB11FIP2, PCDH17, HR, CMTM7, EXOC2, TMEM170B, PLXNB3, APLN, SGK2, EYA4, MINAR1, WDR11, PDE7B, NFATC1, ARNT2, ACLY, SOX10, SHF, SPECC1, COL27A1, ZNF521, CCDC3, SYNCRIP, SOX8, MAG, MID1IP1, RAB4A, STOX2, SPATA13, PRIMA1, CAMKV, SOX1, SAT1, MCAM, KIF12, LRRTM4, NKX2-8, GDPD2, MAST4, GRIA3, TOMM20, DLG3, AKAP6, ARHGEF3, LFNG, ATP2B2, PLEKHB1, BTRC, FAM181B, CEP68, TRIM8, CHD7, MAPKAPK2, DCPS, TNC, PRKD1, NLGN3, CNP, FBXL4, ZDHHC9, SOX9, LRP11, GPR52, TSHZ1, KHDRBS3, GAB2, PDGFA, KCTD7, PLCG2, ST3GAL4, SMARCA2, RGS7BP, SVIP, PFKFB3, ATP10B, CDC42EP4, TSPAN15, CACNG3, HAS2, ZMIZ1, ARHGAP26, RGR, ARHGAP32, SALL1, CERCAM, TCF12, RBFOX1, TSPAN14, AP1S2, MOG, ARHGEF9, ADORA1, CXXC5, RGMA
Column: 13059_2021_2489_MOESM17_ESM.txt--GABRB1

Genes (533): EIF4EBP2, SMARCA1, TNNT2, MAEA, B4GALT1, IFI6, LRRTM1, MCRIP2, JDP2, FOS, HAUS7, LRFN5, RNF144B, BRI3, GTF3C1, F7, RNF4, ABCA3, SLC25A39, STT3B, ACVRL1, CHRDL1, SLF2, RRM1, MLXIPL, CHAMP1, MRE11, SLC10A1, PGA5, TUBGCP3, FOXO3, ALDH16A1, YWHAZ, MXD3, NKAP, GAS2L1, CEP162, IL1R2, ZNF226, TEX14, FANCE, BANF2, GRB10, MAGED4B, NAB2, RARRES2, E2F8, TMEM17, A1BG, NSDHL, IFITM3, CPSF2, MAGEE2, METTL3, TMEM204, TRDMT1, NOL12, PLSCR5, INSIG1, TLE4, HMGCR, DMAC2, CDH12, FOSL2, DAG1, CEACAM1, DDX23, SEM1, FUT7, ZNF182, GPX1, TCIRG1, DIAPH2, ITIH1, FZD3, ZC3H10, RAET1G, CALCOCO1, GIMAP4, EPHA3, GNRHR, GUCD1, DUSP10, TSPAN14, TFEC, RPL36, CEP41, RTL8C, RXFP4, SAMD3, B2M, PPP5C, INPP5E, DAD1, CIMAP1C, PCDH20, ELOVL4, DOLPP1, CHD1L, NDN, HPS6, FHOD1, TSKU, FBXO16, PXMP4, BASP1, ASMTL, MBL2, NAP1L4, PTCHD1, CHST7, RXRA, LRRN1, RALGDS, PMS1, LETM1, ADGRL3, SH3YL1, LRRK2, TBC1D10A, CTSB, PTP4A1, SNX33, JUND, HSPBAP1, MICALL2, MAPKAPK3, KLHL2, CLDN10, CHMP4C, CDK5RAP2, CCKBR, TXNDC17, IGFBP4, PRMT6, IL21R, C2CD4B, EDF1, KLHL1, RBM46, CPB2, PPIF, IFRD1, ERICH1, RAB11FIP2, RPS19BP1, LRRTM3, SGCA, G6PD, PATL1, SMIM12, MPDZ, ATP8A1, CRELD2, NAPA, KYAT1, SCN8A, ARPP21, IFITM1, COA6, PLXNA4, CRYAA, RAB20, VSTM2A, TAS2R1, HSPA13, PARP8, KYNU, BEX2, ADAMTSL4, TNFRSF1B, ALG12, CHGA, PIK3IP1, GNAI2, ZFHX4, LASP1, CSK, KLF15, TMEM68, TCHHL1, TMEM106A, ZNF784, IKBKG, FAM135B, PCIF1, EXOG, FBXL22, API5, IL7R, GGA1, SLC43A2, SCYL1, MADD, TTLL12, RCAN1, CLDN7, POLE2, STK26, MKNK2, RAP1GDS1, RUNX1T1, ESPNL, PDPN, LRRC3, PTPN6, LCORL, REL, SCCPDH, MTMR4, ADGRL2, TMEM88, PDHA2, NRBP2, NINJ2, CABCOCO1, PRIM2, FRMD8, IMMT, TOB2, ZNF395, GRAMD1A, SREBF1, HMG20B, TMEM183A, TRABD, PDE1A, DYNLL1, ARPC2, NMUR2, GYPA, C8G, TNMD, SH3GL1, APOA2, HOXB1, DNAJB12, ARMC7, NAGLU, KLF13, GRM3, PLS3, RHOU, TUBB4B, H2BC21, RPL23A, SLC10A6, BTF3L4, GBA3, PPP1R2C, PNPLA2, CES2, UBQLN2, HTR3C, NUCLEOLIN, IPMK, DEPDC1B, KALRN, ACHE, MYADM, PDHA1, NUDC, NR4A1, CALCOCO2, LRCH4, IRF2, ZC3H8, ATG101, NOVA1, CIRBP, GPC3, TTYH2, CAAP1, PANX3, USP4, TMEM18, MED13L, AJAP1, ATXN7L3B, PPP2R1A, PDE5A, ZNF674, SIRT7, TM9SF3, GZMB, NUAK1, BTBD19, STEAP1, ZSWIM2, CENPC, SLC6A14, ATP6V1C1, TCEANC, TNFAIP2, RHOG, VPREB1, AMBP, IFI27, ZNF449, ANXA11, TMEM38B, SLC6A6, CHCHD5, SULT1A1, LEMD3, ZNF75D, UHRF1, LPAR5, SSX5, WDR5, COPS9, TM2D3, UBC, DUS1L, TMX4, ARL4D, LIMD2, FUT8, HEXA, PLCB3, DEFB1, KCNG1, MAPK13, R3HDM4, XPC, PAK2, PSMD8, ZFP36, KLHL7, PANX1, TTC38, SERTAD1, ENTR1, KIR3DL2, NR0B1, LSM10, CCNL1, UQCRFS1, FOXR2, RHOC, SHMT2, GPR37, PCDHB11, BTBD17, PRR32, CTNND1, ARRDC4, PLEKHB2, NUPR1, EOGT, CACNA2D1, NFIC, NAP1L1, MYOG, CA10, POLE4, IL6, SMIM10, OAZ2, HOOK1, IL33, TRIM29, AOX1, SEC14L4, CCZ1, GGT6, TNFSF13, LGSN, UBE2E2, AGFG2, MCL1, TMEM135, JUNB, MOCS1, SYS1, TRMU, SNURF, SLC2A5, POLD4, MMUT, SLC6A11, TACO1, MCC, TMEM107, RGS16, CTDSP1, CCSER1, UST, ZBTB16, HS6ST2, MPC1, CT47B1, PTCH1, FBH1, IL1R1, DAB2, PPP1R3F, RBM11, MTRR, DPPA4, RARG, SYT13, SI, GPC6, SYT10, PJA2, GPR173, GALK1, GPATCH2, PTPN1, PPP3CC, BMP4, TRAFD1, ACTB, CEBPB, XKRX, EXOC3L4, GALNT3, WNT5B, ITIH3, TBL1X, PDCD1, UBE2D1, GH1, EPB42, POU1F1, SARDH, DUSP1, FOXN3, KCNV1, CTU1, ZC3H4, GAPDH, PAK5, PAPOLG, KRTAP11-1, HEXIM1, SLC11A1, ZNF180, ITGA9, HJV, LRATD2, RBFOX1, LDOC1, ZNF557, OOEP, SLA, ERGIC1, ZFP36L2, NASP, TXNIP, NDUFB7, HNRNPA1, SLC71A2, PPFIA1, MNT, ALDH3A2, POLR3K, CXCL3, TBC1D31, KLHL24, DSC3, CDC42EP4, NAF1, BEND4, ANGPTL1, CERS2, TMEM80, LRFN2, CXCR3, CLCN4, CDH2, AP2M1, HAVCR1, ZDHHC17, TBC1D1, NOTCH4, CYSLTR1, ATAD1, PTMS, MSRB1, NFKBIZ, SCP2, AMPH, IFITM2, PSMB1, FGG, ATP11C, FBXW5, BNIP1, CHMP2A, TERB2, SUN2, RHBDF1, CCDC127, ARRDC3, ZBTB33, APOL3, METTL4, CYLC1, KIT, GOLM2, IFNAR1, KIR3DS1, SLC25A53, FTMT, HS6ST1, CTF1, NCR1, PSMB6, ENDOG, GAB3, AP1B1, BEX5, VSIG1, PHKA2, CFH, CD81, GAL3ST1, LYPD4, CALY, SRARP, MARCHF1, PRDM13, PLA2G15, PARD6G, CHST10, CTHRC1, KLF3, CLEC1A, SHLD1, TAF8, TMC6
Column: 13059_2021_2489_MOESM18_ESM.xlsx-LIVER-SYMBOL
Caption: X totalized 54,971 for hypothalamus, 4216 for muscle, and 2217 for liver (Additional file **18**)  Additional file 18. Indicine-specific peaks in liver, muscle, and hypothalamus

Genes (1583): MARCHF1, HAUS7, ADGRA1, ALDOA, LYSMD4, RBM46, CCND1, RRAD, ABRAXAS2, HABP2, CORO6, TPPP3, PRSS23, VEGFA, IGSF8, KYAT1, RANBP10, ASB8, LRPAP1, GPBP1, MPDZ, ARSG, CIAO2A, PERM1, CAB39, FMOD, TRIM11, BPIFC, LCORL, DNAJB6, MRPL33, MYL11, CLBA1, UBE4B, AQR, AGPAT5, LPP, PITPNB, NFIC, PDLIM3, NOCT, PAK5, RETREG1, PDE6H, FKBP5, PREP, NUFIP1, CMSS1, ATP6V1C2, PALD1, TXNL1, RPL3L, XDH, INKA1, PLCG1, ZNF423, ZCCHC13, FKBPL, NKPD1, MYOM2, TNNT2, SPEG, CTSF, ACTB, RHEB, LRATD2, EEPD1, ACHE, PRSS58, MTERF2, LARGE1, PPAT, PLD1, TMC6, HERC4, UGP2, PIP5K1A, PER1, FOXN3, FPGS, IFRD2, GARIN5A, MAP2K6, TMEFF2, PTPRCAP, ITGB5, TLN1, RRAS, GNAI2, ESR1, CTDSP1, STIP1, INSIG1, KLHL29, HNRNPL, PAM, STARD10, SNX9, ZNF395, LRRC30, MCRIP1, GYPA, ISOC2, ACTR1B, SORBS3, ID1, NRBP2, RBM11, GLRX5, COG6, MCHR1, GNB1, PLEKHA4, ACTN2, UBR2, KDSR, STIM1, ATF3, NPC1, WRNIP1, DOK1, UCN, USP22, FAM135B, SLC20A1, BASP1, MYL12B, GABPB2, PIK3IP1, MYT1L, ITM2B, SWAP70, TRPV2, CHST1, IVNS1ABP, FAH, TMEM68, FKBP2, SLC6A14, TMEM135, LMOD1, IFT81, MYL6, FZD7, MAF, TBC1D31, LDOC1, ZNF74, COL27A1, RNF144B, PLSCR5, RHOU, RTKN2, MRPS12, TXNDC5, DGAT1, MYOZ1, HS6ST2, RANBP3, ZBTB16, COA6, FBH1, TXN2, DLX2, TIA1, IP6K3, CEP57L1, CSRP1, STAT5B, TRIM8, SRSF5, POLR2L, RAD51B, DNAJC11, RHOBTB1, CIMAP1C, METTL4, RASSF3, BID, PANX1, CHIC1, PRMT6, TMEM205, CA10, IGSF23, PPP1R1A, ZNRF1, CHAF1B, SPZ1, TPM2, MIEF2, ROCK2, DCXR, PLEKHA8, KALRN, USP47, ZNF511, HDGF, KCNC1, IER5L, PSME2, PADI2, PFKFB4, COMMD7, FOSL2, ITGA7, TEX14, RXRA, HNRNPLL, CLIP4, SEC14L1, LSM4, TPRG1, BAG2, POLL, PPIF, ARHGAP29, PLCXD1, KLF10, LASP1, OTULINL, IFFO1, CREB5, MSRB1, CDKN1C, CRY2, PJA2, APEH, XPO1, PCCB, TPP2, ITGA5, ARHGEF17, MRE11, KIR3DL2, PPP1R7, IRAK1BP1, PARD6G, TNNT1, CRELD2, SSRP1, PAPOLG, ANXA13, DDX23, GPR173, PDE8A, EXOG, FAM174A, MDH1, FSCN2, IER2, PMEPA1, MTR, GOLPH3, SAR1B, HP1BP3, LZTR1, CYLC1, UBE2D1, GSN, QSOX1, SLC9A5, RHOQ, PIM1, LGI4, PPP1R27, GZMB, SLC25A53, JSRP1, LZTS2, MSC, BEX5, CCDC88C, GPR17, PLXDC1, PITX2, SEM1, ZFP36L1, SSU72, ARL4D, SVIL, PFN2, ADSS1, KIR3DS1, RNF4, GRINA, ZC3H10, HCRT, PRR32, PLXNB2, JUN, EIF4E, PPFIA1, PRKCH, SLC12A9, H2BC21, ZBTB48, CHD1L, VEZF1, ZNF483, ITM2C, CCKBR, BRD3, MXD3, BCL3, HJV, CTHRC1, GRK2, APPL2, OSBP, GPATCH2L, TNFAIP6, TMEM88, SNX21, TMEM106A, TRAPPC2L, ZFAND5, CELF1, RAB9B, VPS37B, PRDX2, IZUMO4, NOVA2, ADGRG1, XRCC3, WDR91, CYP46A1, PHOSPHO1, COL6A2, FBXO40, PTBP1, ABR, BPGM, PNPLA2, CALD1, HOOK2, SEPTIN5, WNT5A, IL1R2, COL4A1, MAP4, SZRD1, UPK2, SQSTM1, ARHGEF7, ASCC1, PLEKHA3, SH3YL1, APPL1, MNAT1, GAPDH, ZBTB33, PTPN1, FAAP20, MLYCD, GYS1, RIMKLB, KCNC4, MB, BEND4, CDK14, TRIM45, ADAMTS4, DNAJA1, PELI1, SLC5A7, RBM24, CHMP4C, PPP5C, LIN37, OPA3, SALL4, INPP5K, PLEKHH3, DMAC2, TCEANC, TIMP4, GPC4, MAP4K1, SYNPO, SRSF3, DUSP10, ZNF280A, TUBB2B, CCSER1, KLF3, CHST13, MYBPH, FRMD8, TBXAS1, NDST1, HES1, MDM4, ACBD4, PPRC1, PIGV, CIPC, SREBF1, SHQ1, TNFAIP1, RPL19, RAB24, CLK4, RUSC2, NR1H2, CAPSL, FURIN, STAB1, MEF2D, COMTD1, CXCR3, PNKD, SPARC, RICTOR, TUBA8, TMEM18, ATOH8, RNF114, PDHA2, FOXO3, SRP9, PRR15, PSMD4, UROD, AP1M1, ANAPC13, NR3C2, BCL2L1, CBX5, NUDT2, IPMK, ADPRHL1, UHRF1, RTL8C, RCE1, SYNGR1, SLC35G2, WFIKKN2, GPATCH2, PRG3, NSDHL, CSTB, PLAU, UBE2Z, PCGF2, CEBPE, SGCG, ARFGAP2, ZNF148, RAB34, EFNA3, RABL6, LFNG, RNF157, EMP3, FBXO16, TNNT3, ARHGEF10L, RPL23A, PDE4B, BIN1, PRLH, HSPB1, SLC25A1, RPL27A, DTNBP1, TXNIP, CD34, GON4L, AKT1, HUS1, CRTC2, TMEM131L, SNURF, DHRS3, PPARD, TBC1D7, TCAP, CD180, HES7, SAT1, DYRK3, DIP2C, SSBP3, SLC25A6, TOP3B, ARRDC2, YWHAG, SPC24, DGKD, LYL1, CEMIP2, NUDT3, FEM1A, ZHX2, TNFAIP2, EXOC3L1, TEKT4, IFRD1, UVRAG, RPL26L1, SYS1, SPDEF, VIPR2, RAD54L, CEP41, GAS2L2, DNAI1, PNRC1, SFXN1, POLR3K, DUSP4, GH1, IDH3A, RAMP2, UBE2E2, MYOG, CEBPB, NTMT1, CELF2, COQ7, ZC3H8, IRAK2, PCGF3, HSPA1L, TRAPPC3, ABRA, TWF2, CREB3, TINAG, RBMX2, CD2AP, LRRFIP2, RASSF4, DAZL, TIPE1, PSMA3, FUT8, GSS, CTCF, CD36, RASGRP2, MYLK2, ARFGAP3, LRRTM1, PLCL2, DOCK6, ARHGAP1, SLC29A1, PPP1R15A, CALM1, PPP2R1A, SSR1, PTP4A1, GMPPB, CDK2AP2, TCF23, MBNL1, DNAJC24, GTF2E1, LRRFIP1, RUNX1T1, CLXN, MRPS31, SMG1, TLE4, GPC3, TCF4, GALNTL5, ATAD1, TFEB, TSC22D1, PTCHD1, FAM114A2, E2F8, DSC3, SLC35F6, HSD17B14, ISL2, IFITM3, TRAK1, NTHL1, SH2B3, ANXA11, TBL1X, PHF12, UNC13D, TMEM9, SLC25A39, ME3, ALPK2, METTL21C, UCP3, ABTB1, RPS4X, ORAI3, ENG, CDC42BPG, RIIAD1, TLR2, VSIR, GTF2A2, ZNF75D, TFAP4, MYOM1, FAM222A, EIF3J, ACTN4, TIMM13, ATP5F1D, REX1BD, IL33, TTLL12, IL22RA1, ATP13A2, SERINC2, XKRX, MAP3K12, SSBP4, IFITM1, FSCN1, TRAPPC6A, NR1D2, POU1F1, SLC8A3, ZBTB46, SMTNL2, UBE2V1, UNC5D, EEF2K, HSPA12B, PRKAG3, PRMT1, PPM1L, PLPP7, GJD2, KLHL24, QRFP, ISYNA1, LYPD1, DKK3, LRRC2, MAPK1, ATOSB, LIPE, IFITM2, ALDH3A2, PLXNA4, LRRTM3, ORMDL3, NLE1, TIMP2, KCNV1, NPDC1, KCNIP2, PGRMC2, SIGIRR, DDIT3, YPEL5, SHKBP1, CHD2, AKT1S1, SLC6A6, AHDC1, UBQLN2, CADM1, DPH5, PMS1, ZC3H12A, CABCOCO1, SUSD2, FOXR2, SSPN, ZBTB7B, FBXO34, PRKAB1, NSMCE4A, RAD23B, TMEM107, ZZEF1, NR2C2, PCDH20, CHAMP1, GRB10, DAD1, TMEM100, TNFRSF11B, POLA1, ELK3, CHST7, GYPC, SLC25A30, KLF9, COQ8A, RAET1G, AP2S1, MPZL1, SYT10, POPDC2, STUB1, MR1, TFCP2L1, SIRT4, MBNL2, PSMD8, PANK4, C8G, OTUD4, SLC10A1, CTSB, RBM38, TEX29, ARL5A, PIK3R3, TNNC2, PROK2, B9D1, CENPC, PLG, B3GALT2, TMEM198, PHPT1, UBB, TNIP2, TMEM160, TRAF7, PDLIM7, PCSK7, NLGN2, MYOZ3, DIAPH2, ELOVL4, AGPAT3, ITGB6, MGLL, NEURL1, TRIOBP, ELL2, ZFP36, VASH1, NOVA1, PFKFB3, P2RX2, SGK1, CUL3, SLC25A25, POLE4, CD81, EPHB1, IFNB1, NFKBIZ, MRPL23, DNAAF10, IGFBP6, CHST3, PREB, KDR, EPB42, PDXK, POLD2, MRLN, HNRNPA2B1, TTBK2, CDK5RAP2, RNF122, POC5, PHKA2, MARCHF7, PDE5A, BCAR1, DAB2, HMGA1, ERCC4, CHAC2, LPIN1, CDC27, GDF6, HMCN1, PDE2A, NANP, MTMR7, PDPN, TARS2, TBC1D4, LGSN, PRSS57, RAD52, NFKBIA, CDIP1, CRIP1, BCAR3, MKNK2, PXMP4, DPPA4, CADM3, MAN2A2, SPIC, CTNND1, ULK1, ZNF32, MYO9B, SLC30A3, NR4A1, ACY1, MAGED4B, MZT2B, TMX4, TRMT10A, CAPG, ERICH1, GGT1, SOX6, FRS3, SMARCC2, TERB2, SRF, PLS3, ADAMTSL4, EAPP, PPP1R3A, TCF12, TLCD2, HOXA9, SYNE3, JUNB, BTBD17, CA1, TREX1, C1QTNF5, CD79A, WDR24, ZBTB7A, UBE2T, UTRN, GCNT2, TSSC4, PLD6, BUB1B, LDB3, LRRK2, MYOZ2, ENDOG, ZFP36L2, SLC6A17, SLC2A5, THAP7, HMGCR, IGF1R, CDH20, ARRDC3, AGO2, TNFRSF6B, TM2D3, WDR73, OOEP, STN1, PLAC8, ESRP2, UBE2G1, FTH1, MFRP, RRP9, NAP1L1, RASA2, VPREB1, TBX15, PTP4A2, SMIM20, SEPTIN2, PHF23, KBTBD8, SDC2, SRFBP1, RYR1, PIPOX, MMADHC, CAP2, SLC2A4, ACVRL1, SENP6, KIT, HES6, PPP1R21, GNRH2, FRZB, GIPC2, GUSB, CNBP, DBX2, MED18, DCUN1D1, SIT1, VSIG1, GNAT1, FBXO21, HMOX2, TAF1C, TBCE, PPP6R3, FAM76B, BNIP3, ESX1, PPP1R2C, BMF, PNMT, MKLN1, DNTTIP1, GHR, POLR3GL, PSPC1, RTF1, PHTF1, RPRD1A, STC2, AQP7, CHRNB1, IL6, AJAP1, MAOA, EIF6, PKDCC, AOX1, PPP2CA, C1QTNF7, TOMM40, KLHL22, PLEKHM2, MYH9, GABARAP, MBL2, BCL6, PFKM, ZNF286A, IFNK, RASSF1, HK1, CCDC106, VAPA, HDAC7, DNAJB1, CRYAB, SMIM3, PDXP, CIAO3, TRMT5, FAM174C, CT47B1, FZD3, FSD1L, CDKAL1, SLC16A6, GAS2L1, RABEP2, TMEM183A, CD151, SUCLA2, SLC43A2, MAMSTR, NSMCE1, CPSF6, ARIH1, MZB1, AADAC, NOTCH4, ZMYND10, MCU, PEX26, VWA1, RFX4, MYBPC1, SUPT7L, YPEL2, POLR3H, ADIPOR2, UNC5B, MLXIP, PPARGC1A, ICE2, ADIRF, ABCG1, IKBKG, ENKUR, BCL2, ZC3H14, ASB2, ERF, DDC, CD48, FMNL3, RFC3, PDP1, PHTF2, DIO2, OAZ2, TRIM64, MREG, TMED4, CYSTM1, CREB3L1, CAPN12, YIPF2, PDSS1, HAAO, USP2, PAQR6, ZNF462, SERTAD1, PBX2, MNMIP1, GADD45GIP1, PTP4A3, AIG1, SYNPO2, CASKIN2, RABIF, GORASP1, SLF2, RPL7A, ZNF787, MRPL37, MYL9, TWIST2, TBL1XR1, TAP2, UBC, SMIM10, KCNA4, MAGEE2, CD44, UQCC2, CHRDL1, CSPG4, SLC9A6, STOX1, ZNF704, HIKESHI, RAPGEF1, ADAMTS9, MBP, NOP58, SARAF, SLC28A1, DHX38, XCR1, FABP2, TBC1D22A, LMCD1, BNIP1, ZNF414, KLF6, BCL9L, TRIB2, LEMD3, CCDC12, RAB3IP, ERGIC1, HSPB8, ARPP21, SEMA3D, SNRPD1, IRX3, PSAP, SETMAR, TEKT1, ATP2B1, BHLHE40, ATXN7L3B, SEL1L3, PGAM2, JMJD6, TNRC6B, SPATA4, ATP2A1, TRMT9B, EFHC1, PRICKLE1, LLGL1, PLEKHJ1, ETS2, SYT11, XPC, RASA3, UBE2C, ZNF182, TMEM240, BRD2, SEMA4C, TREM1, LRRC8A, PITPNA, VGLL2, PANX3, RRM1, TMEM204, DEFB1, PAK2, GPR37, XTBD1, TSPAN11, CRAT, NAGLU, CRIP2, IDE, CA8, TOP1, UGT1A6, UBAC1, SMARCA1, MISP, CDC42EP4, BEX2, TICAM2, HTR3C, MAPK11, NFATC1, CAAP1, TSR3, TNFRSF1B, JCAD, ARSL, DGKZ, PIP5K1C, ADPGK, KLF4, ZNF608, ATP1A1, APBB2, AKAP10, PTCH1, JADE1, STARD13, PKD2L2, SLC29A2, CCDC85B, IL7R, BMP8A, CASP8, IMMT, SH2D3C, SCARB1, MTFR1, SOSTDC1, PYGM, GREB1, PHYHD1, SERPINB1, HAVCR1, ARSA, PPTC7, GPD1, GMPS, PWWP2B, RAPGEF3, TCHHL1, SYT13, ESPNL, HDAC3, RHBDF1, SPAG7, LRRN1, SEMA3B, TSPAN4, MCL1, NAPEPLD, PATL1, CDK5, RBFOX2, ALG12, SPOCK2, WIPI1, PHGR1, ANP32A, PITPNM2, TBX2, DEGS2, POFUT2, FAM110D, CD1D, EVL, NPAS1, VAC14, KCTD21, PPP1R10, RPL18, MCFD2, MADD, KLF11, CS, USP4, ELL, ANKRD1, IFI27, SI, SCYL1, ARPC1B, SHARPIN, MYOT, ASB5, SLC34A1, SORBS1, NAF1, MAFF, CTNNBIP1, SLC6A7, TULP3, CYP17A1, H2AC11, WSCD1, PTK2, CEACAM1, COX4I2, PLAT, BCL2L11, HSPB9, ATF4, TIPE2, MYL12A, OSR2, VDAC1, PARVA, SGMS1, HSPA8, S1PR1, CIMIP2B, ATP6V1F, MEF2A, PMP22, ZNF774, SMG9, GPI, FTMT, DELE1, ABHD16B, POMT1, PROM1, COPS9, NAMPT, TAMALIN, ANKRD39, RPLP2, TNNI2, NXPH2, NRAP, CHID1, ARVCF, CLDN8, CDKN2D, AQP1, CUL1, PHKG1, IBA57, SLC4A4, KRTCAP2, TSPAN1, DDIT4, FOS, TMOD1, SYNM, TIMM10, HNRNPA1, TBC1D10C, FBXO22, ITGB1, PIGN, KLHL25, VEGFB, TLE1, RAPGEF2, TFEC, SAYSD1, NFKB2, RPS12, PLPP3, LRFN5, CLPB, GOLM2, FZD4, STK26, FKBP1B, GDA, CD164L2, ZNF449, B2M, AKAP6, LSP1, ADAM15, RCAN1, TOB1, TRPS1, NFIA, SH3BP4, CCNL1, CHCHD5, DAG1, CASTOR1, STK10, GBA3, KLHL2, DPH6, H1-3, ADA, NOS3, FASTKD3, FOXS1, NES, MUS81, SEC22B, TMCC1, GPS2, PALMD, CIBAR2, MATN4, ZNF512, ARHGDIA, PLCL1, NDEL1, CHCHD10, MAP1LC3B, PDIA4, RNGTT, RARA, OPN1SW, MED13L, CLIC5, NT5C3A, ADGRL2, CIRBP, C2CD4B, THBS2, KLHL7, CTDNEP1, ARRDC4, SPATA24, DDX3X, PPP1R3F, PTBP2, PDK4, RAB26, PDCD4, PLCD3, HYAL1, USP38, PGK1, HEXA, SLC25A34, MID1, SOD3, IL13RA1, HSPB6, DEXI, OXR1, DHX58, TRIM47, SLC71A2, ABCC1, PCGF5, NR0B1, RAPGEF4, LCAT, NKAP, FLNC, ZYG11B, CLCN4, ASS1, PIDD1, ARMC7, SIK2, EEF1G, SLCO4A1, MTMR4, FAM120B, HES5, CDH16, NDUFA13, QKI, PCDHB11, UQCRFS1, RPS6KA1, CEP295NL, ZFAND3, CLIC4, CHST10, LAT2, RPGRIP1, CTNNA1, AVP, LAMC1, GAB3, CALCOCO1, THOC7, AZIN1, BCL10, RPH3AL, CIST1, GNRHR, PSMB1, CDC34, NFIB, GMPR, PPP1R18, SNX33, RBM7, TMBIM6, CD7, MARCHF3, LDLRAD3, ARHGAP10, GADL1, SMAD7, SMS, LNPK, TPM1, POMGNT2, CPLX2, PLA2G15, NSMCE2, PNMA1, LHFPL1, TRMU, RAB3C, CRYZL1, ATG101, SLX9, ADCK2, SRR, CCDC43, CRYAA, ZNF557, API5, ARHGEF16, IL15, SRARP, SESN1, PKM, RNF123, MPC1, TSC22D3, RHNO1, CLDN10, HPN, CD63, MCC, TBC1D1, CCDC141, NRF1, VSTM2A, CD320, ST3GAL4, DEPP1, OSER1, TTC7A, NDUFB7, IRAG1, CCDC90B, ATG2A, FTL, ZC3H4, EPHX3, CFH, TUBB4B, HSPA13, LRP4, ABCB9, CALM2, HYAL3, GNA11, RAB20, PKP1, ARID4B, DES, HHATL, POLD4, TAF1A, MAPK8IP1, P2RY2, NSF, KXD1, MAFK, CDH3, KCTD17, IL21R, FLNB, GAB1, ILKAP, CPSF2, AMPH, MST1, ENDOU, FAM78A, MEA1, MRPL14, KLHL40, METTL21A, PPM1K, DNAJB12, RBM20, OTX1, MAPK12, DNAJC17, GLUL, DPYS, NR1H3, GCGR, CKS2, LMNA, METTL3, IMPDH2, EXOC3L4, MSRB2, RNH1, PPP3CA, CSRNP1, VASN, MYO1C, CBR3, RAMP1, HSF2BP, NDN, JPH1, ENHO, EGFL7, YBX3, MOB2, PTGES2, POLR2A, SLC10A6, FGF1, XIRP1, PMVK, ANKRD13B, GTF2H5, GRAMD2B, CACNA2D1, CITED2, PHF20, KLHL21, MFAP3, ZNF771, TMBIM1, GYG1, GRAMD4, RAB31, UNC119B, WBP2, CAPN7, MXD4, STX18, CYP26B1, SLC16A3, PDHA1, ITGB8, PTH, HEATR1, GARIN4, ALDH4A1, KLHL1, CEACAM19, MMUT, JUND, OGDH, PRIM2, OAZ1, NAA35, HYAL2, PDLIM5, CMYA5, MAX, MCPH1, PSMD6, SLC9D1, NRXN1, GNB5, SNAI1, MAGEH1, WIPF1, EPC1, MAP4K2, ATP8A1, PACS1, QTRT1, MAPRE2, NCF2, HEMK1
Column: 13059_2021_2489_MOESM18_ESM.xlsx-MUSCLE-SYMBOL
Caption: X totalized 54,971 for hypothalamus, 4216 for muscle, and 2217 for liver (Additional file **18**)  Additional file 18. Indicine-specific peaks in liver, muscle, and hypothalamus

Paper: PMC8454054
